Paper: PMC8532688
Source: Rummagene, which extracts columns of genes from supplementary tables. Genes are given as human symbols even where the study used another organism, and not in the table's order.

Column: animals-11-02954.nxml--Contraction
Caption: We selected 13 site-specific covariates (**Table 2**)  Description of the variables used for the top-ranked models at both spatial scales, local and landscape. The “SCALE” column shows the spatial scale used for each variable in the models (LO: local and LA: landscape)REGALTFORURBCAICLUENNSHAPENPPAF
Genes (6): CCDC80, CLU, GPT, PCLAF, REG1A, WWOX
